Paper: PMC7505772
Source: Rummagene, which extracts columns of genes from supplementary tables. Genes are given as human symbols even where the study used another organism, and not in the table's order.

Column: main.nxml--Gene_Symbol
Caption: genes (BIRC3, ICAM1, IRAK2, MAP3K8, S100A8, SOCS3, STAT5A, TNF, TNFAIP3, TNIP1) using degree metrics (**Table 3**)  Hub proteins identified from protein-protein interaction network analysis of corresponding proteins encoded differentially expressed genesICAM1SOCS3TNFAIP3BIRC3STAT5AS100A8MAP3K8TNFIRAK2TNIP1
Genes (22): ATG9B CASD1 CCDC121 CCDC138 CD36 CLDN23 CYP4F3 EAF2 FAM131B FBLN2 LASP1NB NID1 PALM2AKAP2 POU2AF1 PPARGC1A SEMA6D SLC27A6 TMT1A TNNI2 VTCN1 ZNF488 ZNF718

Column: main.nxml--Hub_protein
Genes (10): BIRC3 ICAM1 IRAK2 MAP3K8 S100A8 SOCS3 STAT5A TNF TNFAIP3 TNIP1

Column: mmc1.xlsx-Supplementary_Table_S1-Unnamed_1
Caption: Differentially expressed genes in COVID-19 compared to controls
Genes (162): ADAM32 ADAM8 ANKAR ATG9B BCL2A1 BIRC3 BST2 C15orf62 C17orf67 C1QTNF1 C3 CACNB4 CASD1 CCDC121 CCDC138 CCL20 CD36 CFB CLDN23 COXFA4L3 CRYM CSF2 CSF3 CWH43 CXCL1 CXCL14 CXCL2 CXCL3 CXCL5 CXCL6 CXCL8 CYP27B1 CYP4F3 DDIT4L DNAH9 EAF2 EDN1 EEF1E1 EPSTI1 FAM131B FAM167A FBLN2 FMO5 FOXN1 FRY GBP5 GPR141 HBEGF HELZ2 HEPHL1 HEY2 HHIPL1 ICAM1 IFI27 IFI44L IFI6 IFITM1 IFITM10 IGFL1 IL1A IL1B IL32 IL36G IL6 INHBA IRAK2 IRF7 IRF9 ITGB3 IVL KRT24 KRT4 KRT6B KRT75 KRT78 L3MBTL4 LASP1NB LGI3 LIF LRRC69 LTB MAFF MAOB MAP3K8 MAP7D2 MCF2 MMP13 MMP9 MRGPRX3 MUC21 MX1 MX2 MYEOV MYLK MYPN NANOS1 NID1 OAS1 OAS2 OAS3 P2RY6 PALM2AKAP2 PDGFB PDK4 PDZK1IP1 PGLYRP4 PI3 PLA2G4C PLA2G4E PLAT POU2AF1 PPARGC1A PRODH PTPRQ RBM20 RHCG RND1 S100A12 S100A7 S100A7A S100A8 S100A9 SAA1 SAA2 SEC14L4 SEMA6D SERPINA3 SERPINB4 SLC26A9 SLC27A6 SLC28A3 SLC6A14 SOCS3 SOD2 SPMIP8 SPRR2A SPRR2D SPRR2E SPRR2F STAT5A STON1 TCIM THSD7A TLR2 TMT1A TNF TNFAIP2 TNFAIP3 TNFSF14 TNIP1 TNIP3 TNNI2 TPH1 TRIML2 TYMP VNN1 VTCN1 XAF1 ZC3H12A ZNF483 ZNF488 ZNF718

Column: mmc3.xlsx-Sheet-3-Hub_Protein
Caption: All repuposed drug candidates
Genes (6): BIRC3 ICAM1 MAP3K8 S100A8 TNF TNFAIP3
